Source: Rummagene, which extracts columns of genes from supplementary tables. Genes are given as human symbols even where the study used another organism, and not in the table's order.

Genes (1178): PZP, VWA1, TXNRD2, SEMA3C, ADAMTS3, ANGPT2, CAPN2, AGT, BCHE, CD14, CAPZB, ANPEP, LRP1, DCN, UNC5C, DPP3, MAN1A1, FGL2, RAD23A, ADARB1, GRP, BASP1, GAPDH, LRP4, LAMP5, LGALS1, PSME1, UNC5B, APOC3, DSC1, HSPB1, PREP, PAM, PGLS, PLD3, PTPRS, ISLR, NPM1, TKT, LRP11, SPOCK3, GRN, NSFL1C, KRT9, ADAM22, ERBB4, MT1B, VPS35, LDHA, COX16, MGAT5, RGMA, IMPA1, ARPC2, JAM2, PTPRD, B4GAT1, ARPC3, GNPTG, SYNPO, TMEM132D, EEF2, LRRN1, F12, GGT7, LUM, FABP6, MAN2A1, PTPRG, LYPLA1, SHBG, B4GALT5, MAT2A, SH3BGRL, SIGLEC5, HEBP1, ESD, TNC, CACNA2D2, SDC4, PECAM1, CRB2, CA10, YWHAB, PRDX2, CDH7, QPRT, PLTP, PDIA4, FLNC, ATF6B, NEO1, B2M, SCARA3, WFDC1, ICAM1, WFIKKN2, PTPRF, SERPINA5, CFD, IGFBP1, SOD2, MMP9, CPLX1, MMP14, ACP2, AARS1, CBLN1, RBP3, TGFB2, SLITRK1, ADAMTSL2, DNAH5, COL4A1, HMGN4, TSPO, GLOD4, TIMP4, SFN, DKK3, PCDH1, PGM1, ANGPTL1, TNXB, SYT2, LSP1, RIC3, TGFB1, ADAM28, CLSTN3, CRABP1, GREM2, DBI, CD9, AGA, TGFBR3, MDH1, PLOD2, MRC2, TIMM44, PITPNA, HABP2, GPNMB, MDH2, SORCS3, VNN1, SPINK5, GALNT15, GPLD1, PAPLN, EMILIN2, SEZ6L2, BMP6, EFNA1, CPN2, VWF, HEXB, ADAMTS2, ART3, PPP1R7, COCH, CFB, OMG, EFEMP2, DNAAF1, TXNL1, COL1A1, YWHAG, CDH8, GAL3ST4, IVL, HNRNPK, MDGA2, PENK, BCAM, SLC38A10, RNH1, RELN, PDGFRB, ORC5, SVIP, ADA2, SNCG, TAGLN, CA11, CCN2, ITGA7, CPD, SUCO, GBA1, LASP1, DNAJA1, LAMB1, ARL8B, LY6H, BTN3A3, CDH5, GAP43, RAB7A, TXNDC5, HNRNPA2B1, FBLN5, SERPINF1, PEBP1, SELENBP1, CD55, CCDC90B, RMDN1, OLFML2A, FGFR2, NPTXR, CNTNAP5, COL5A1, FUCA1, MMUT, COL12A1, PODN, ENTPD6, NDRG1, TGFBI, ITIH5, DPP7, PLS3, NID1, PCDHAC1, CSTB, CRELD1, ANP32A, DDAH1, PPIC, EXT2, CELF6, PYGB, LIPA, DTD1, ANTXR2, HYOU1, FLG2, C5, UNC5A, CHRDL1, ACAN, LCN2, APOA4, KIAA0319L, IL1RAP, CLSTN2, HBB, RARRES2, CBR1, CA4, PTPRM, RPS3, PPIB, COL4A2, STAB1, MB, SPOCK1, QPCT, ATP5F1A, L1CAM, PLXNB1, PDGFC, GPX3, FMOD, CDH15, BDNF, NLGN3, UGP2, P4HB, TGM2, FAH, CAMK2A, AOAH, ABCA2, ADAM15, OLFML1, APOH, FGFR3, LGMN, CSPG4, CACNA2D1, ENPP6, SACS, MAN2B2, IGSF21, NEDD8, LAMB2, CTSS, AZGP1, CAND1, PGLYRP2, CD209, DDB1, ADGRL1, GLO1, HNRNPAB, CDH6, SCN3B, DAG1, CSRP1, NPVF, POFUT4, SIRPB2, GALNT6, MMP3, SERPINB9, DCHS1, VTN, FUCA2, DPP10, NUTF2, NDST1, FERMT3, PTHLH, SERPINE1, THBS4, SERPINA3, ADAM11, RPS14, PFN1, ESAM, ST6GAL2, ANGPTL2, CLEC11A, JAM3, HSPA13, WBP2, SOD3, MXRA5, YWHAH, QDPR, RAN, GFAP, CNPY2, LRRTM2, GASK1A, CLIC1, ENDOD1, TMEM59L, SLITRK5, CPE, SIRPG, LYZ, CFHR5, MMP19, WARS1, C6, CD248, AHSG, GPATCH3, FGFR1, FLRT1, CBLN3, GANAB, AP2B1, SPARC, ADAM23, PRKCSH, CBLN4, GALNT18, RPLP0, FAT2, CDH4, CHIT1, YWHAE, A2M, CST1, ADAMTS4, RTN4R, ADAM17, SMPD1, GAS6, FCER2, DYNLL2, NRXN1, GLB1, AKR1B1, MMP17, CTSD, CALR, NOTCH2, CNTFR, FN1, AP1B1, DLD, ANXA6, PLA2G7, S100A4, IGFBP4, TLN1, ITIH3, MSTN, DSCAML1, GGT1, COLEC12, PTPA, COL6A3, EPHB6, PCSK2, PTPRN2, GOLIM4, TYMP, PITHD1, PDAP1, PRDX3, SEMA3B, ATP1A2, PGD, EFNB2, CTSB, NAXD, FCN2, GSS, B3GAT1, VLDLR, ACO1, KCTD12, CDH11, SPARCL1, MASP1, ERLEC1, GINM1, ATF6, POSTN, COL11A1, ANTXR1, MMP7, FSTL4, STMN3, CAT, NECTIN1, LCP1, MARCKS, SRI, PTPN6, COL16A1, KLKB1, TRIM33, CHST10, KRT10, TPBG, SRPX, BMP3, DCBLD1, AXL, CACHD1, GPR37, CDH13, C8G, PARK7, PPP5C, SPP1, DNAJC3, ATP6AP1, SPP2, SUMO4, CDC5L, CETP, ACTN1, MAMDC2, CFP, APLP1, GRHPR, CTSF, CAPG, B3GNT7, ANG, TGFBR2, PFN2, ST3GAL6, CP, ARSB, GALNT2, LAP3, FAM177A1, F9, B3GNT2, LOXL1, KHDC3L, ANXA1, PODXL2, AMY2A, KRT1, APOE, NRP1, SLC39A6, TAGLN3, NAGLU, AFM, ALDOA, CAB39, BMPR2, TFG, CHGA, PSAT1, SERPINA10, AGRN, G6PD, NEGR1, NETO2, FNDC1, COTL1, FBLN1, FBLN7, S100A16, NAXE, CPQ, PDIA6, CFHR3, ANXA7, DDAH2, HMGB1, TBCB, MFGE8, CRTAC1, CLSTN1, PIK3IP1, LY75, PGK1, CHGB, CHST15, VSTM2A, ASAH2, COL14A1, ALOX15, LAMA2, ATP1B2, VCAN, ITIH4, LPA, C9, HEG1, PAEP, MANEAL, NPC2, APCS, PTX4, UBR2, TIMP2, THTPA, CNTN2, IGFBP2, ADGRB2, GMFB, CCL24, ADGRB3, SNX3, SCG2, TSKU, PCSK9, GPI, SNCB, UBQLN1, IGFBP5, SIAE, CHID1, ITIH2, PODXL, CYRIB, RNASET2, FBLN2, PDCD6IP, VASN, FKBP2, EPHA4, HIBADH, PPT1, NUDT5, PSME2, ADGRG1, C7, CALML5, C4BPA, ANXA2, APOA1, MINPP1, PSMB1, SERPINI1, NHERF1, GDI1, PRCP, NUCB1, IGF2, CLU, MSN, FSTL1, BIN1, SORT1, RANBP1, APOC1, DCD, LRG1, CST3, PVALB, KLK5, C1S, PAPPA2, ITPA, H1-3, HSPG2, PLD5, HSPA4, AMBP, GALNT7, CTSH, TCN2, QSOX2, ENPP2, BTD, EGFR, ADGRL2, SORL1, CALB1, RELT, UNC5D, NICOL1, ADIPOQ, FIBIN, SERPINE2, GNS, SEMA3G, TIMP1, MAN1B1, PLA2G15, CX3CL1, PRDX6, CADM1, FBN1, CRYAB, SERPING1, CACNA2D3, CPVL, CELSR2, MATN2, SPINT2, CHI3L2, PCSK5, MANBA, GALM, SKP1, GLIPR2, ASPH, ALPL, CCK, MSLN, FCGR1A, PI16, ZNF350, SMPDL3A, MPHOSPH9, CST6, ROBO1, RECK, CAPZA1, MAG, BMP1, CXCL12, NRCAM, THSD4, CPAMD8, CRP, PCDH8, PRRT3, FUT8, HMCN1, EFNA3, DPP4, IDH1, NID2, RIDA, CHL1, NCSTN, PLOD3, GLA, CTBS, ROBO2, MIA3, ST6GALNAC2, F5, F10, ITGAM, LAMC3, CKB, ACHE, PRNP, MOG, CNDP1, CNTN3, MRC1, MDGA1, FDPS, ST13, FCN3, CTSZ, GOLM2, SLC5A5, LGI1, KLK6, NRP2, CLIC4, CD300LG, FAIM2, FASN, OLFML2B, MMRN2, SEMA3E, COL1A2, PCDH7, NUCLEOLIN, LAMP2, CLTC, ADAM10, GALC, MATN3, NUCB2, COL3A1, TNFSF12-TNFSF13, CDC37, GRIA4, ACYP2, ADAMTSL4, VAT1, RNASE4, TXNDC17, HMGB2, MPZL1, TOGARAM1, SIRPB1, IGSF1, SGCE, KLK8, SPON1, PROS1, EFEMP1, APLP2, ADGRB1, SFRP4, IAH1, MYRF, ELN, BSG, NSF, TAGLN2, MLEC, SLITRK4, CADM2, SERPINA1, CNTN4, LRRC4B, MAN2A2, PLG, UBE2K, ALB, SCN2B, PXDN, HSP90AB1, KIAA0319, COPB2, TXNRD1, NRGN, ANGPTL7, FAT1, PCSK1, MXRA8, TF, ADGRE1, SAMHD1, BACE1, CSF1R, SDC2, MGP, SCUBE1, LTBP1, LTBP2, CANX, PLEC, CD44, COL18A1, BLVRB, CD109, VCP, PCMT1, MAPT, CDH22, SEZ6, ELFN2, SAA4, C16orf89, ALCAM, PLXNB2, CTSC, MGAT1, FRZB, AIF1, NPTX2, C6orf120, DCBLD2, NFASC, CPB2, PRRT2, LGALS3, JUP, LMTK3, ANGPTL3, PON1, CFL1, ACYP1, IGSF8, FETUB, NRN1, SCARB2, EFNB1, IGFBP7, LAMA4, GPR37L1, SNED1, IGDCC4, DSG2, NENF, THY1, TIE1, NHLRC3, FSTL5, CGREF1, TFPI, SEMA6A, LGALS3BP, ST6GAL1, SERPINA7, NXPH4, C8B, GM2A, MET, SLIT1, RBP4, VSTM2B, TMEM132B, MAN1C1, ACP6, GALNT16, LRRTM4, TPPP3, CPZ, FTL, PRG4, SULF2, CAP1, NCAM1, ADAM9, POMGNT1, KNG1, LMAN1, VSIG4, DNASE2, MYH11, SHISA7, ISLR2, LMNB1, CA1, LSAMP, LMNA, KAZALD1, ENPEP, BGN, PCDH9, CHI3L1, HRG, GLG1, HPX, CSF1, FGB, TMEM132E, C8A, C3, CTSV, ADA, TFRC, STX12, FRRS1L, WDR1, GPR158, NASP, CADM4, MCAM, C1R, B4GALT3, SEL1L, CPXM2, ST8SIA3, CSPG5, B3GALNT1, YWHAZ, SEMA7A, NSG1, PRSS22, SCG5, SEMA4D, FAM20A, BPNT2, FGG, PAMR1, GDI2, LTBP3, F13A1, SERPINB1, VGF, COL6A2, ARSA, PRSS23, HSPA5, ISM2, STMN1, S100A6, CPM, LMAN2, MYOC, EGFLAM, ADAMTS8, PTN, WDR83OS, SUMF2, CD200, TNR, LBP, THBS3, SELENOW, IGF2R, NPTN, ASAH1, ITGB1, TUBGCP2, CTSL, ARPC4, S100A8, IGFBP3, OPCML, EZR, PROC, PLIN3, CNTN6, VWC2, S100A9, DDR1, RAB2A, APOB, SCG3, TNFRSF21, SEZ6L, SIL1, SPON2, AP2A1, EFNA5, CORO1A, APOA2, COL5A2, TMEM132C, NPPC, SLC3A2, ENPP4, C4B, CADM3, IDS, FAM3C, MILR1, FSCN1, OLFM2, PALM, GC, LRP1B, NRXN2, RMDN3, CTSO, CANT1, PRDX1, RARRES1, TAFA5, HSPA8, DPP6, NEU1, CPA4, LPL, LTBP4, OAF, GIMAP4, NCAM2, PSMA1, EPB41L2, OGN, ANXA5, MPST, CD84, SLC39A10, RXYLT1, PLXNB3, PDCD5, TPM3, BCAN, SERPIND1, TNN, PCDH17, TSNARE1, TLL1, IGFALS, GFRA2, NDRG2, VMO1, TPI1, NPTX1, CUTA, CHRD, RTN4RL1, CDH18, ABHD14A, CD5L, SEMA6D, PLEKHB1, CXCL16, TTR, DSC3, CNPY3, OLFM1, VIM, HGFAC, EMILIN1, SEMA6B, NPEPPS, GAA, MEGF10, RPS20, FOLH1, ACBD7, SLC4A1, CDH23, PLBD2, GALNT10, PLXDC2, CNTNAP2, PDYN, RNASE6, CNTNAP4, ATP6AP2, PSAP, CA14, CCER2, LGALS7, GRB2, TGOLN2, EPX, A1BG, CA2, B4GALNT1, CNTN1, PKM, SDF4, MEGF6, RDX, SPOCK2, GPM6A, GOT2, PLXDC1, SLITRK6, MMP2, ECM1, ALDOC, C2, HSP90B1, CNDP2, ITIH1, LCN1, WLS, ADGRL3, NTRK3, ITGB2, LTA4H, PDIA3, CADPS2, C1QC, ERAP1, C1QTNF1, COL6A1, ERP44, COMP, CRISP3, PTGR2, SERPINB5, FKBP1A, SEPTIN7, TYRO3, CLIC6, AOC3, ADGRE2, YIPF3, FAM241B, OLFML3, GSTP1, CTSA, LTF, FAM3A, CLC, CTHRC1, H1-4, MEGF8, NLGN1, B3GAT3, PTPRR, HPRT1, PCSK1N, CD99L2, PTMS, PCOLCE, PTPRT, FGA, DCC, SORCS1, EXTL2, KIAA1549L, RGMB, PTK7, HTRA1, VCAM1, BLVRA, FLNA, LRFN2, PCDHGC3, MDH1B, IL6ST, F11R, CDH20, PEPD, COL15A1, GALNS, SERPINC1, LAMP1, PEBP4, ARG1, SERPINA6, HP, DGCR2, CDH1, CILP, DPT, PGRMC1, TOR1AIP2, GOT1, PRELP, SLC8A2, FAM20B, RCN1, SERPINF2, LUZP2, GSTO1, ATRN, LRIG1, SEMA4B, ATP1B1, FOLR2, STX7, XXYLT1, SOD1, CR1, PSMB6, SEMA4A, TMEM109, GGCT, PTPRZ1, NELL2, CNMD, NRXN3, PCDH19, MYH9, GALNT1, ABI3BP, CRABP2, ARHGDIA, TREM2, NDST2, AEBP1
Column: 13024_2023_596_MOESM3_ESM.xlsx-1-Raw_data-Gene_Names
Caption: NHPs (macacca mulatta), but with a distinct BACE inhibitor – the clinically tested verubecestat [**2**]  Additional file 3: Supplementary Data 2. CSF proteomics of NHP treated with the BACE inhibitor verubecestat

Genes (1175): GLG1, PCSK1N, CRABP1, FGB, AP1B1, C4B, LAMP2, EFNA3, CTSD, CDH4, PITPNA, BMPR2, SMPD1, SPOCK3, SERPINF2, COL5A1, SCG5, CFD, HMCN1, MIA3, CLSTN3, IGDCC4, TMEM132C, SCARA3, MANEAL, CNTN1, GBA1, ADGRL3, OLFM2, RELT, LMNB1, NPTXR, DSC1, GAL3ST4, PRNP, PLA2G7, FKBP1A, PSMA1, BSG, ADAMTSL2, CDH20, G6PD, THTPA, CD55, LTBP1, CPLX1, NRP2, NPTX2, CACNA2D3, EFNA5, PPIB, MCAM, LRRTM4, GDI1, FMOD, AEBP1, ARPC3, SFRP4, CALB1, PGRMC1, GAP43, ANXA7, ENPP4, ITIH1, ADAM22, GALNT1, HSP90AB1, DAG1, CYRIB, VCP, CCDC90B, BMP1, HBB, RPS20, PLEKHB1, PLTP, BACE1, UGP2, KLK5, CTSV, APOC1, SYT2, YWHAB, ATP1A2, CNTNAP5, SHISA7, CRYAB, DKK3, ADGRB2, MT1B, VTN, GSTO1, ANGPTL2, OAF, ASPH, LSAMP, IMPA1, RNH1, CDH7, NUCB2, IGFBP3, TMEM132B, ADAMTS2, APOB, CPAMD8, ADIPOQ, APLP2, PI16, RBP3, MYOC, FCN2, CD200, CAPZB, CNTN3, NAXD, GPM6A, CTHRC1, SYNPO, ROBO1, TLL1, CLIC4, PCDH1, DDB1, SIRPG, EPHB6, IGSF8, B3GAT3, VASN, ST6GALNAC2, MASP1, TNN, CELSR2, CTSH, SIAE, FAM3C, ADAM11, ABI3BP, CA2, RPS14, TF, THBS3, RMDN3, KHDC3L, EEF2, CAPZA1, PALM, CILP, EFNA1, H1-4, ARG1, HEG1, ATP1B1, SLITRK1, SRI, HSPA5, CAT, UNC5B, COL4A1, TAGLN2, TIMM44, F10, C5, NICOL1, SEZ6L2, SPOCK2, PPP1R7, POFUT4, ADGRB3, FOLR2, ITGB2, MINPP1, PTPRN2, CPVL, CPD, CORO1A, LRRTM2, KLKB1, VMO1, CTSA, AP2B1, GALNT15, CNTN2, PRG4, KIAA0319L, GRB2, S100A4, NEGR1, ACYP2, B4GAT1, PRKCSH, PCDHGC3, LRP1, SELENOW, LOXL1, RPS3, LRG1, NPM1, LDHA, MOG, CRP, TIMP1, DCN, ADAM10, PXDN, MAT2A, IGF2, CACNA2D1, FAM20B, NRXN1, DBI, KNG1, ALOX15, EFEMP2, LSP1, CTSF, RAN, CPZ, VGF, SERPINA1, IGFBP5, CD84, CBLN1, GNS, FBLN5, TLN1, CADM3, LAMC3, RMDN1, C1QTNF1, SH3BGRL, NETO2, CA10, DCD, TGFBI, PTPRF, MDGA1, RELN, ENDOD1, XXYLT1, TNFRSF21, PECAM1, ITIH5, YWHAZ, B3GNT7, PEBP1, MEGF10, NDST2, CDH18, SERPINC1, QPRT, CANT1, AKR1B1, NAGLU, F11R, VAT1, BMP3, F13A1, STX7, STMN3, ADARB1, SNX3, SLC39A10, CADM2, FERMT3, PON1, CTSZ, FUCA2, PROC, PAPPA2, JUP, PDCD6IP, SVIP, NHERF1, CALR, MLEC, CHGA, ARPC4, NPVF, CCK, ENPP6, B3GNT2, CTSC, GPNMB, SERPINB9, AMY2A, MSTN, SOD3, LTF, LYZ, COMP, ANXA5, COL1A2, C1R, CHI3L1, SEMA3G, SGCE, SEMA6D, UBR2, BMP6, GASK1A, SEMA7A, SERPINF1, NDST1, MSLN, TIMP2, RECK, RTN4R, TOR1AIP2, CR1, CNTFR, EGFR, NDRG2, CDH11, LUM, LIPA, MYH11, MAN1B1, ST6GAL2, HMGB1, PSME2, WDR83OS, CUTA, PGM1, DYNLL2, SPARC, GIMAP4, MB, SIRPB2, B4GALT5, ADAM28, DPP7, COL3A1, ORC5, CTSL, PAM, MAN2A2, DSCAML1, FCN3, FASN, PPT1, TAGLN, CNDP2, SPON1, SCN3B, GLOD4, SAA4, ART3, SORL1, PCSK1, ADAM15, PAMR1, HYOU1, OPCML, YWHAG, HMGN4, APCS, CFHR3, MFGE8, MMP17, A2M, C9, SKP1, ASAH1, ITPA, LGALS3BP, ALPL, DPP4, PSAP, FIBIN, SEMA4D, FGFR3, PAEP, APOA1, BDNF, CETP, IGFBP1, CNPY3, TNXB, LPL, CTSO, HSPA4, SPINK5, AGT, ANXA6, S100A9, RIDA, JAM2, CNTNAP2, MYRF, WDR1, TBCB, BTD, HP, ANGPT2, MPHOSPH9, SEZ6, ENPP2, ITGA7, LGMN, DSC3, AXL, MILR1, NRGN, BLVRA, HEBP1, GOT1, CACHD1, CD300LG, NFASC, SNED1, HMGB2, ACHE, ADGRG1, NCAM1, PRSS23, COL4A2, P4HB, PYGB, GOLM2, SLC38A10, CSF1, CAB39, TXNRD1, MET, FSCN1, FOLH1, IDH1, PLBD2, FAH, ANP32A, GPR158, CDH5, S100A6, SACS, B2M, ARSA, LUZP2, POSTN, SLITRK5, VNN1, AGA, SCG3, CFHR5, GALNS, LTA4H, KCTD12, ADAM9, SEL1L, QSOX2, AFM, COX16, ABHD14A, CD5L, TGOLN2, C2, COTL1, DCBLD2, LGALS1, PRRT3, NPTX1, ST13, FGL2, ERBB4, ACBD7, EPHA4, SEZ6L, CFP, SHBG, CTSS, FCGR1A, LTBP2, ALB, SNCG, FN1, CD99L2, ELFN2, PGLS, CNMD, PRELP, DPT, TYRO3, AZGP1, DDAH1, NRP1, GLB1, CA4, BIN1, LRRC4B, PFN1, PTGR2, PTPRT, RCN1, PROS1, RGMB, ISLR2, LRFN2, TYMP, WLS, DCBLD1, ATP6AP1, AMBP, VSTM2B, PLXNB1, OLFML3, BPNT2, PDIA3, OLFML1, NPEPPS, DNASE2, C1S, VSIG4, LBP, CAP1, GPR37L1, SEMA4B, PSAT1, BCAN, ESD, CNTNAP4, ACP6, TGFB2, APOE, GRHPR, PLG, MGP, PCSK9, TSNARE1, MRC1, DNAAF1, COL16A1, ADAMTS8, NID1, ROBO2, AP2A1, ANXA1, CPM, SLIT1, ATP6AP2, RGMA, PZP, NRCAM, SERPINA10, FAM3A, FAT2, PENK, MAN1C1, ENTPD6, KAZALD1, PPP5C, TPBG, GGCT, COL1A1, LMTK3, CLU, SORT1, C4BPA, PLA2G15, TIE1, CFB, FGA, GOLIM4, APOH, CFL1, MEGF8, MXRA5, SPOCK1, TMEM132E, EFNB1, NPTN, PEBP4, NSFL1C, ITIH3, PODXL, DDR1, A1BG, CLTC, DNAJC3, PRDX2, LAMA4, GNPTG, CCL24, PCMT1, SLC8A2, PLXNB3, FNDC1, ADAM23, MANBA, EPB41L2, NUDT5, PRCP, DPP6, LAMP1, CHI3L2, SEMA4A, TRIM33, SEMA6B, OGN, ADA, NCSTN, CBR1, RAB2A, TGFBR2, FCER2, ADAMTS3, TNFSF12-TNFSF13, FAT1, FGG, SERPING1, TOGARAM1, SLITRK6, SUMO4, FBLN7, ANGPTL7, RARRES1, HEXB, SEMA6A, SCUBE1, EGFLAM, GC, LGI1, PTPRS, PTPRZ1, ATF6, DGCR2, DCHS1, SEMA3B, TNC, GPATCH3, FABP6, MXRA8, LAMP5, DNAJA1, HSPG2, PLXDC2, FLG2, IL6ST, C8G, CA14, RNASE4, FUCA1, ASAH2, CAPG, HPRT1, COL6A3, CPB2, ITIH2, HPX, SERPINE2, ATP5F1A, STMN1, MRC2, SLC3A2, IGSF1, PDYN, ADGRB1, CHL1, PODN, BCHE, ISM2, COL5A2, SLC39A6, GFRA2, CNTN4, GDI2, NEU1, SAMHD1, TAFA5, CLSTN2, S100A16, MMP19, GLIPR2, CXCL16, B3GAT1, CHST10, RPLP0, DSG2, GALNT2, ELN, SEPTIN7, IDS, GRN, NECTIN1, UNC5D, PLOD3, TXNL1, GPX3, GALNT7, HSPB1, SLITRK4, GRP, BLVRB, C6, CA1, TIMP4, ANXA2, SMPDL3A, ADAM17, RIC3, CD44, F5, SUCO, S100A8, VLDLR, CPA4, TGFB1, CPE, CBLN4, RNASE6, STAB1, ADGRE1, IGFALS, RANBP1, VCAM1, STX12, BASP1, CDH22, CLEC11A, SORCS3, LGALS3, ISLR, IGFBP4, TFG, NOTCH2, PLD5, NUCB1, ADGRE2, GRIA4, RNASET2, GREM2, KIAA1549L, FSTL4, PCDHAC1, LRIG1, GPR37, SCN2B, CD109, AGRN, FRRS1L, LRRN1, PTPA, NCAM2, B4GALNT1, TXNDC5, SULF2, LY6H, SFN, FRZB, CKB, TMEM132D, PCDH7, PDIA4, PDGFRB, SPP1, CSTB, COL6A1, THSD4, ECM1, ADGRL1, ATF6B, MGAT1, ATP1B2, MDH1B, IAH1, FBLN2, GALNT10, LASP1, JAM3, MDH2, PDAP1, PTPRR, CPXM2, SIRPB1, NEO1, MAN2B2, TMEM109, ITIH4, CSF1R, CCER2, TCN2, ANPEP, ACTN1, COL12A1, NAXE, PLIN3, PLEC, LY75, AARS1, C16orf89, SDF4, PRDX6, KIAA0319, ARPC2, GPI, C8A, CBLN3, FAM241B, GALM, TXNRD2, MMP2, GAS6, DPP3, DTD1, PDIA6, EPX, CALML5, PAPLN, CSRP1, LMAN1, PCDH9, CHGB, RARRES2, C7, PRDX3, IGFBP2, FAIM2, UNC5C, PGD, ANGPTL3, CHIT1, GLA, AOC3, MAN1A1, VWA1, SCG2, NASP, MMRN2, NRN1, F12, VIM, NDRG1, LPA, PVALB, CDH8, PTPRM, CANX, PODXL2, OLFML2B, GAA, HNRNPK, KLK6, FKBP2, TREM2, SELENBP1, OMG, GMFB, LTBP4, PGK1, GPLD1, FLNC, TFPI, TMEM59L, FLNA, NRXN3, F9, NPPC, MMUT, PSMB6, RAB7A, SNCB, CA11, CADM1, ERAP1, CLIC6, CP, WFDC1, ENPEP, SERPIND1, LAP3, EXT2, PFN2, FGFR1, NHLRC3, TGFBR3, EXTL2, ERLEC1, GLO1, NLGN3, MATN3, TGM2, NUTF2, SLC5A5, CPN2, CSPG5, L1CAM, SOD2, PSME1, COL18A1, APOA2, MATN2, PDCD5, CST3, HIBADH, SERPINI1, GALNT18, CSPG4, COL11A1, PLOD2, GOT2, POMGNT1, TPPP3, CLC, SEMA3C, ABCA2, SPON2, CXCL12, PTHLH, COLEC12, MMP7, UBE2K, FBN1, SIGLEC5, BGN, MMP3, NEDD8, LYPLA1, UNC5A, ALDOC, HTRA1, CDH23, PARK7, CDC5L, CDH15, GALC, AOAH, EFEMP1, ATRN, FAM20A, LRP1B, SEMA3E, PGLYRP2, PTPRG, CLIC1, YWHAE, EZR, PRRT2, SPP2, CNDP1, SERPINA6, NXPH4, LGALS7, VCAN, SERPINB1, RDX, MAG, C1QC, TSKU, MDGA2, PIK3IP1, VWC2, CX3CL1, HSP90B1, PCDH8, PTX4, SERPINE1, FSTL5, GAPDH, COL6A2, CNPY2, SDC2, PPIC, AHSG, RXYLT1, COPB2, ACP2, TPM3, SERPINB5, VSTM2A, PLXNB2, IGSF21, CRABP2, TFRC, FUT8, HABP2, NPC2, LAMA2, APLP1, SOD1, HGFAC, CAMK2A, ANGPTL1, CHRDL1, PLXDC1, THBS4, NENF, PTN, LAMB1, DNAH5, VPS35, SERPINA3, CRELD1, WBP2, CD209, BCAM, ADGRL2, IGFBP7, CACNA2D2, GALNT6, HNRNPAB, ITGB1, EFNB2, GGT1, MPZL1, AIF1, SIL1, TTR, ARHGDIA, SRPX, ESAM, CNTN6, PRDX1, CD14, EMILIN2, NRXN2, CAND1, MMP9, C6orf120, WARS1, FLRT1, TUBGCP2, PTK7, WFIKKN2, NID2, CAPN2, ERP44, MSN, TAGLN3, ST3GAL6, MYH9, DCC, PSMB1, TPI1, HSPA8, CHID1, LCN1, B3GALNT1, NELL2, PTMS, SDC4, PCOLCE, MMP14, ACO1, FTL, CDH6, CRTAC1, SCARB2, GGT7, APOA4, PLD3, MEGF6, ANTXR1, NLGN1, YIPF3, EMILIN1, ICAM1, TXNDC17, C3, ST8SIA3, DPP10, ADAMTSL4, LCP1, ALDOA, MAPT, GM2A, KLK8, HNRNPA2B1, CDH13, CST6, MARCKS, CD248, ACAN, LRP11, RAD23A, H1-3, PCDH17, TNR, ANTXR2, SLC4A1, PLS3, YWHAH, CELF6, CADM4, MPST, SPINT2, LMNA, GSS, GANAB, LTBP3, CDC37, CDH1, CD9, CTBS, RBP4, UBQLN1, CADPS2, CRB2, LAMB2, PREP, FAM177A1, IGF2R, CHRD, CHST15, IVL, GFAP, ARL8B, MAMDC2, COL15A1, CTSB, PRSS22, VWF, OLFM1, SPARCL1, PCDH19, ZNF350, SERPINA7, PEPD, PITHD1, PTPN6, APOC3, FGFR2, LCN2, PCSK2, FDPS, DLD, ADA2, FETUB, RTN4RL1, B4GALT3, ACYP1, MAN2A1, CGREF1, ADAMTS4, LMAN2, GALNT16, GINM1, CPQ, LRP4, CST1, C8B, PDGFC, IL1RAP, MGAT5, CCN2, CRISP3, DDAH2, TSPO, PCSK5, OLFML2A, GSTP1, NSG1, PTPRD, COCH, BTN3A3, MDH1, QPCT, ANG, SORCS1, NTRK3, COL14A1, HRG, CLSTN1, HSPA13, ST6GAL1, NUCLEOLIN, NSF, QDPR, FBLN1, ARSB, ALCAM, PKM, FSTL1, ITGAM, SUMF2, THY1, SERPINA5, TKT
Column: 13024_2023_596_MOESM3_ESM.xlsx-2-Analysis-Unnamed_3

Genes (17): L1CAM, CNTN2, TGOLN2, APLP2, IL6ST, APLP1, BSG, TGFBR2, PTPRD, CHL1, PTPRG, SEZ6L, SEZ6, FGFR1, APP, LRRN1, VCAM1
Column: 13024_2023_Article_596.nxml--Gene
Caption: (TMT)-based relative quantification. NHPs were treated with a single dose of vehicle (4 animals), **1**  Substrates and substrate candidates of BACE1 identified by NHP pharmacoproteomicsaAPLP1APLP2APPBSGCHL1CNTN2FGFR1IL6STL1CAMLRRN1PTPRDPTPRGSEZ6SEZ6LTGFBR2TGOLN2VCAM1

Genes (790): NRN1, ANXA2, SCG3, PLXDC2, VCL, COMP, CAMP, PCDH10, WBP2, FETUB, CADM2, CLU, LPA, CALY, PROZ, GAA, TNR, SMPD1, IGLON5, HSPA5, CDH11, PYGL, ALOX15, NTNG1, SCUBE2, CADM1, PRELP, MANBA, WFIKKN2, COL6A2, SORCS1, CPQ, PLXNB3, HSP90B1, NUTF2, EGFLAM, NCAM2, TIMP1, CHIT1, HYOU1, RECK, PRRT3, CA1, AMBP, GSTP1, CLC, MMP2, PLD3, RNASE1, IGSF1, PAM, CNDP1, PDYN, PTPRF, CA4, CAT, CALR, APLP1, ACHE, PCOLCE, CTSS, HSPG2, APOB, CD109, PTPN6, LMAN1, CSF1, B4GALT1, LRRN1, NPTX1, KIT, MRC1, LINGO1, NRXN2, COTL1, SH3BGRL, ACVR1B, ACYP2, FUCA1, PGLYRP2, CLEC11A, POMC, LIPA, PARK7, CPVL, MGAT5, TMEM132A, NPEPPS, LMNB1, RBP3, NRXN3, CTHRC1, CSPG4, TAGLN, LSAMP, APLP2, TCN2, MINPP1, ANXA6, LGMN, VSIG4, HNRNPA2B1, NRCAM, HTRA1, VSTM2A, GPR37L1, LTF, APOC3, ATF6B, FSTL4, AGT, EPX, MDH1, SFRP4, RAN, TNXB, FMOD, GOLM2, PTPRD, TTR, CD44, ENPP6, GRN, SIAE, PROS1, LAMB2, HPX, WARS1, PCDH9, LTBP4, NSG1, CALCA, STC2, ITLN1, TKT, CTSO, SLITRK1, B2M, ART3, KLK6, LYZ, MPO, LAMP2, NPVF, YWHAZ, ADGRB2, ANGPTL2, SCN2B, ACP6, COL6A3, ITIH2, NRP2, ANXA1, PAPLN, RNASE3, OSTF1, OGN, ITIH3, S100A9, LY6H, IL6ST, BMP6, GLOD4, IGSF8, ENDOD1, NCAM1, RFNG, ADAMTS3, LRG1, FNDC1, IGF2R, AGA, ABHD14B, GRIA4, PLXNB2, WDR1, BPNT2, SERPING1, FSTL1, MOG, CKB, F2, APOA4, EFEMP1, CNTNAP3, SDF4, ST8SIA5, ADAM10, ADAMTS2, ADGRB1, H1-5, ALDOC, ALDOA, PCSK9, ALCAM, PLA2G15, FGFR2, SERPINI1, ARSA, TGFBI, C3, C16orf89, IDH2, MANSC1, CPXM2, AMY2A, CLSTN3, EFNB1, B3GNT2, FAM20C, SEZ6, AXL, SCRG1, PDIA3, CETP, WSCD1, ATP5F1B, PLXNB1, ACTR2, CELF6, DLD, PGRMC1, EXTL2, GFRA2, APOC2, NPTN, VCAN, HSPA8, PLBD1, MAN1C1, BACE1, PCDH8, LCN2, ST6GAL2, KAZALD1, PRDX2, CTSG, CDH13, SLC6A1, CUTA, CFP, SEMA4B, FBLN5, DNER, CALB1, GGH, MAN1A1, NOTCH2, LOXL1, CAPZB, HSPA13, MEGF10, ISLR, BSG, COL14A1, CHGB, MAN2A2, MARCKS, PLG, F13B, MMP3, PSAT1, GDI1, LRP1, QPCT, EGFR, OAF, ATRN, PI16, PROC, LTA4H, MFRP, NEO1, SLC3A2, APOM, GPX5, SERPINC1, FGFR1, RUNDC3B, ENO2, SPARC, CSF1R, ANPEP, ADAMTS1, GLG1, MRC2, CACHD1, SLITRK3, RNH1, KLK8, PPIB, LBP, CHI3L1, NCAN, AEBP1, SERPINF2, BCAN, GAP43, PGD, S100A6, ENPP5, SERPINA3, LGALS3, ENPP2, FGL2, DDR1, AP2B1, ADIPOQ, MSN, GALNT10, RGMA, DPT, CHL1, AIF1, NAGA, ADAM15, GALNT18, CP, A1BG, CDH18, FGB, CGREF1, TREM2, TMEM59L, L1CAM, SLC39A10, EPHA4, APCS, CD99L2, PLA2G7, EDN3, PRCP, FGG, FAT2, TNC, CHRD, SPON1, GGT7, FBLN2, SPARCL1, LTBP2, CNTNAP4, CDH5, HSPB1, MST1, CNTN3, G6PD, CBLN1, ADA2, MAN2B2, AHSG, EFEMP2, TLN1, NSF, AGRN, AOC3, SNCG, SPOCK2, ADAM22, GLB1, ATP6AP1, CNTFR, S100A8, TICAM2, PRDX6, IGFBP3, C1QA, EFNB3, NUCB2, FSTL5, KCTD12, PITHD1, GALNT2, SERPIND1, CXCL16, ADAM9, GLA, DCC, B4GALNT1, TPI1, EFNA5, PRL, SEMA6A, MERTK, PRDX1, PRNP, FABP5, DGCR2, CACNA2D2, CHST15, PPT1, F12, IGFBP5, ICOSLG, ALB, NPDC1, EPHB6, KLKB1, DBI, CARTPT, HBB, CPM, SHBG, EPHB2, QSOX2, HGFAC, LCP1, SEZ6L, CPAMD8, TGFB2, DNASE2, F9, SPON2, GANAB, PTPRN, LGALS7, C7, ECM1, POMGNT1, PDIA6, TIMD4, IGF1, LYNX1, ICAM1, SOD1, SEMA6D, CREG1, GM2A, PIBF1, LGALS1, CSTB, PROCR, BSN, SRGN, OMG, RGMB, AKR1A1, SEMA7A, CARD9, PCDHAC1, NAGLU, CTSH, ARRDC4, PRRT2, FAM3C, HABP2, RNASET2, PFN1, GLRX, TNFRSF12A, KNG1, GOT1, ENO1, FGFR3, FBLN1, SIRPA, NLGN2, PSAP, SPP2, SERPINA1, PCDHGC3, IGFBP7, DPP6, CCN2, EFNB2, CCDC126, TPM3, CRTAC1, NUCB1, PODXL2, DSP, GPC1, ANGPT2, ISLR2, B3GALNT1, RARRES2, CORO1A, ACTR3, VWA1, ADGRL1, CLEC3B, YWHAG, PLOD3, CACNA2D1, C1QC, IGSF21, PCDH1, SERPINA7, GALNT1, ADM, CD5L, CTBS, COL11A1, PCSK2, CST1, SLC5A5, EFNA3, C6, PRKCSH, SEZ6L2, PNOC, LAMC3, APOE, FRZB, SOD3, GALNT7, DSC3, FGA, CFI, AFM, CNTN6, DKK3, LTBP1, C1R, SCN3B, CLIC1, DAG1, FUCA2, GC, GALNT6, LAP3, ADAMTS4, NTRK2, CADM3, TGFBR3, LAMP5, CPE, TFRC, CNTN1, RTBDN, CDH1, TSKU, EMILIN2, HEG1, FBN1, CD14, ITIH4, NOTUM, ADGRL3, SORT1, CA11, VCAM1, CNTN4, NFASC, SERPINA6, PRSS23, TYRO3, GASK1A, VSTM2B, UNC5B, CST6, AZGP1, BOD1L1, FAM3A, NELL2, SIRPB1, PGK1, CNTN2, PLBD2, SPINT2, NID2, PIWIL3, PLTP, ASAH1, SERPINA5, PTPRG, ANXA5, HEXB, GFRA3, FOLR2, CTSB, SERPINA4, F10, PDGFA, OLFML3, TAFA2, NPTX2, COL15A1, RNASE6, MIF, MSLN, PFN2, GAS6, PCDH7, JCHAIN, DSC2, GSN, FSCN1, ABCA2, ATP6AP2, PTPRN2, SLC38A10, C4B, BTD, PCSK1, LTBP3, IDH1, LAMP1, DNAJC3, HNRNPK, SERPINA10, CHGA, PPIC, PREP, CLIC4, CD248, MAN2A1, DSG2, USP13, P4HB, CTSD, VTN, CTSL, IL6R, YWHAB, RNASE4, MFAP2, HMGB2, HK3, CTSF, CANT1, PEPD, LDHA, SPP1, NPY, CFL1, CDH15, VMO1, ARHGDIB, LUM, PRG4, SGCE, VIM, DCD, GAPDH, APOC1, TREML1, CCL19, MYOC, CTSZ, ACTN4, PAPPA2, C4BPB, DDAH1, NPC2, MASP1, F13A1, PEBP1, SERPINB10, BGN, TAGLN2, CDH6, C9, CBLN4, SEMA3G, SCG2, SERPINE2, ROBO1, PVALB, C8A, GPI, FKBP1A, CTSA, SPOCK1, NRXN1, DLK2, NAXE, AKR1B1, A2M, SOD2, VGF, THBS3, MEGF8, LYVE1, NID1, PGM1, CNTNAP2, COL12A1, ATP1B1, COLEC12, SORCS3, CAP1, GALNT13, CRISP3, GOLIM4, LRRC4B, LGALS3BP, NECTIN1, NICOL1, C8B, CRP, CBLN3, CADM4, KPRP, CDH8, LMNA, XXYLT1, LAIR1, CST3, THY1, TWSG1, MYL6, GPR37, FLNA, PCSK1N, APOA2, FCN3, IGFBP2, PDGFB, IDS, COCH, OXT, VNN1, CPN2, DCN, POLDIP3, ELANE, CFHR4, KPLCE, TNFRSF21, KRTAP11-1, MGAT1, RTN4R, PENK, MXRA8, PLXDC1, ITGBL1, YWHAH, ARPC4, POSTN, GNS, SAA4, SPRING1, UBR1, SLITRK4, C8G, ITM2B, LOX, PDGFRB, JUP, ST8SIA3, LRP11, SST, ITIH1, CFB, VASN, WFDC2, CHRDL1, CAPG, LAMB1, OPCML, MAG, HRG, GALNT16, SERPINB1, SORL1, PCDH17, OLFM1, GALNS, ESAM, CD59, TXNDC17, SEMA6B, PRDX3, PTPRZ1, IGFALS, PEBP4, NEGR1, EMILIN1, COL1A1, FRRS1L, CSPG5, HP, S100A4, OMD, FABP7, CTSC, IGFBP4, PIK3IP1, PRG3, QSOX1, ATP5F1A, C4BPA, COL3A1, KLK5, PKM, SIL1, DDB1, TLL1, MFAP4
Column: 13024_2023_596_MOESM2_ESM.xlsx-1-Raw_Data-Gene_names
Caption: Compared to the vehicle group, the single dose of **1**  Additional file 2: Supplementary Data 1. CSF proteomics of NHP treated with the BACE inhibitor MBI-4

Paper: PMC9942414 (part 1 of 2)
